Source: Rummagene, which extracts columns of genes from supplementary tables. Genes are given as human symbols even where the study used another organism, and not in the table's order.

Genes (7): AMACR AR CD4 CD8A KRT5 KRT8 PTPRC
Column: 41598_2017_Article_15798.nxml--Target
Caption: All antibodies used in this study are listed in Table **1**  Primary antibodies, fluorochromes, and chromogens used in the study. All antibodies are commercially available. See also Supplementary Figure S5 for primary antibody denaturation testing. AMACR, alpha-methylacyl-CoA racemase; AR, androgen receptor; CK, cytokeratin; EPI, epithelial; HIER, heat-induced epitope retrieval; HRP, horse-radish peroxidase; IC, immune cell; ms, mouse; o/n, overnight; rbt, rabbit; TSA, tyramide signal amplificationCK18CK8p63CK5E-cadherinPanCKARAMACRFoxP3CD4CD8CD45Ki67

Paper: PMC5686230
